Paper: PMC11561699 (part 1 of 2)
Gene lists read by software from the paper's tables and supplementary files (Rummagene). Names were converted to human gene symbols, whatever the organism studied; row order is not kept.

Column: ACEL-23-e14297-s001.xlsx-C_vs_RS-GenSymbol; ACEL-23-e14297-s001.xlsx-C_vs_RS-GenSymbol_1; ACEL-23-e14297-s001.xlsx-C_vs_RS-GenSymbol_2
Genes (1675): AAK1, AAR2, ABCA1, ABCA5, ABCB6, ABCC4, ABCC8, ABCD2, ABCE1, ABCF1, ABCF2, ABCF3, ABHD5, ACAA1, ACACA, ACAT1, ACBD3, ACLY, ACOT8, ACOT9, ACOX1, ACSF2, ACSL3, ACSL4, ACSL6, ACTA1, ACTB, ACTG1, ACTN1, ACTN4, ACYP2, ADAM9, ADCY1, ADCY3, ADCY9, ADD1, ADH5, ADK, ADPGK, ADPRS, ADRM1, AFAP1, AGFG1, AGK, AGPS, AHCY, AHSA1, AHSG, AIFM1, AIFM3, AIMP1, AJAP1, AKAP8, AKAP9, AKT1, AKT2, ALCAM, ALDH18A1, ALDH2, ALDOA, ALDOC, ALG1, ALPK2, AMOT, AMPD2, ANLN, ANO3, ANO6, ANO8, ANXA1, ANXA11, ANXA2, ANXA4, ANXA5, ANXA6, ANXA7, AP1B1, AP1G1, AP1M1, AP2A1, AP2B1, AP2M1, APEH, APEX1, API5, APMAP, APOB, APOC3, APOE, APOL2, AQP1, AQP9, ARCN1, ARF3, ARF4, ARF5, ARL11, ARL6IP5, ARL8A, ARL8B, ARMC9, ARPC2, ARPC4, ARPC5, ASAH1, ASH2L, ASPG, ASPH, ASXL1, ATG13, ATG2A, ATG3, ATG7, ATG9A, ATL2, ATP5PD, ATP5PF, ATP5PO, ATP6V0A1, ATP6V0C, ATP9A, ATRN, ATXN10, ATXN2, AUP1, B3GALT4, B9D1, BAD, BAG2, BAG3, BAG6, BAK1, BASP1, BAX, BCAM, BCAP29, BCAP31, BCAT1, BCCIP, BCL10, BCL9L, BFAR, BICD2, BID, BLM, BLVRB, BMPR2, BOD1, BPNT1, BPNT2, BRAF, BRD4, BRD8, BRDT, BRPF1, BRWD1, BSN, BST1, BTAF1, BTF3, BUB3, BZW1, C1QBP, C1QL1, C2CD3, C6orf58, CADM1, CADM4, CALD1, CALM3, CALR, CALU, CAND1, CAP1, CAP2, CAPG, CAPZB, CARF, CARM1, CASP3, CASP7, CAV1, CBLB, CBR1, CBX1, CBX3, CCAR1, CCAR2, CCDC6, CCDC7, CCDC9, CCL21, CCNI2, CCNL2, CCT6A, CCZ1B, CD109, CD14, CD151, CD180, CD248, CD276, CD44, CD46, CD47, CD55, CD59, CD63, CD82, CD9, CD99, CDC37, CDC42, CDC42BPA, CDC42BPB, CDC42BPG, CDC42EP1, CDC42EP4, CDCA7, CDCP1, CDH11, CDK2, CDS2, CDV3, CENPF, CEP41, CERS1, CERT1, CFDP1, CHD4, CHD8, CHKB, CHMP5, CHPF2, CIP2A, CIRBP, CIROP, CISD1, CKAP2, CKAP4, CKAP5, CLCC1, CLGN, CLIC1, CLIC4, CLINT1, CLIP1, CLIP2, CLMP, CLPP, CLSTN2, CLU, CMBL, CMC1, CNBP, CNDP2, CNN1, CNN2, CNN3, CNNM1, CNNM2, CNOT1, CNPY2, CNTN3, COA3, COA7, COBL, COG1, COG4, COG8, COL4A5, COMT, COPA, COPB1, COPB2, COPG1, COPRS, COPS4, COPS5, COPS6, COPS7B, COTL1, COX19, COX20, COX5B, CPNE1, CPNE3, CPNE7, CPSF3, CPT1A, CPT1C, CPT2, CREG2, CRIM1, CRK, CRKL, CRTAP, CRTC2, CSDE1, CSE1L, CSMD2, CSN3, CSNK2B, CSPG4, CSPP1, CSRP1, CSRP2, CSTF2, CSTF3, CTBP2, CTDP1, CTIF, CTSA, CUL1, CUL2, CUL3, CUL4A, CUL4B, CUL5, CWC27, CXCL9, CYB5A, CYB5B, CYCS, CYGB, CYREN, DAB2, DAD1, DAG1, DBNL, DBR1, DCAF6, DCAF8, DCD, DCK, DCP1B, DCPS, DCTN1, DCTN2, DCTN3, DCTN4, DCTN5, DDA1, DDAH2, DDB1, DDOST, DDR1, DDR2, DDX1, DDX17, DDX18, DDX24, DDX3X, DDX43, DDX5, DDX6, DECR1, DECR2, DEK, DENR, DERL2, DFFA, DGAT1, DGKB, DGKI, DHCR7, DHRS1, DHX16, DHX30, DHX32, DHX38, DHX57, DHX9, DIP2B, DLD, DLG2, DLL1, DMRT2, DMTF1, DNM1L, DNM2, DNMBP, DNPEP, DNPH1, DOCK7, DPM1, DPP3, DPP4, DPP6, DPP9, DQX1, DR1, DRC2, DSC2, DSG1, DTD1, DTHD1, DUS3L, DUT, DXO, DYRK2, ECH1, ECM1, ECM2, ECPAS, ECT2, EDC3, EDF1, EDIL3, EEA1, EEF1A1, EEF1B2, EEF1D, EEF1G, EEF2, EFEMP2, EFHD2, EFL1, EFNB1, EFNB2, EGFR, EGR4, EHBP1, EHD1, EHD2, EHD4, EIF2A, EIF2D, EIF3A, EIF3B, EIF3D, EIF3E, EIF3F, EIF3G, EIF3H, EIF3I, EIF3J, EIF3K, EIF3L, EIF3M, ELAVL1, ELOC, ELP4, EMC1, EMC2, EMC4, EMD, ENAH, ENPP1, EOGT, EP300, EP400, EPG5, EPHA2, EPHA4, EPHB2, EPHB3, EPHB4, EPN1, EPS15, ERAL1, ERBB2, ERBB4, ERBIN, EREG, ERN2, ERO1A, ERP29, ERP44, ERVW-1, ESS2, ETFA, ETFB, ETHE1, EVA1B, EVPL, EWSR1, EXD2, EXOC2, EXOC4, EXOC8, EXPH5, EYA3, EYA4, EYS, EZH2, FABP5, FADD, FADS1, FADS3, FAF2, FAM3C, FAS, FAT1, FAT4, FBLN1, FBLN2, FBN1, FBN3, FBXO22, FCAMR, FCHO1, FDX1, FEN1, FHL1, FHL2, FHL3, FIS1, FKBP3, FKBP4, FKBP5, FKBP9, FLII, FLNA, FLNB, FLNC, FLOT1, FLOT2, FLRT3, FMO2, FN1, FNDC4, FOSL1, FOXK1, FOXR1, FRMD8, FRYL, FSCN1, FST, FSTL1, FUBP1, FUBP3, FUT6, FXR1, FYCO1, FZD1, FZD2, FZD5, FZD6, FZD7, FZD8, G3BP1, G6PD, GAK, GANAB, GAS1, GAS6, GATA5, GBF1, GCC2, GCN1, GET3, GET4, GFM1, GFPT1, GFRA1, GFRA3, GGA1, GGACT, GGT1, GGT7, GLCE, GLP1R, GLRX3, GMFG, GMPPA, GMPR2, GNA13, GNAI2, GNAS, GNB1L, GNS, GOLM2, GON7, GOPC, GPC1, GPC4, GPD2, GPER1, GPN1, GPN2, GPRC5A, GPSM1, GPX1, GPX4, GPX8, GRB2, GRHPR, GRIK2, GRIN1, GRN, GRSF1, GSDME, GSK3A, GSK3B, GSPT2, GSTK1, GSTO1, GSTP1, GSX1, GTF2I, HABP4, HACD2, HACD3, HACL2, HADHA, HADHB, HARS1, HAT1, HAUS5, HAUS6, HCCS, HDC, HDDC2, HDGF, HEBP1, HEBP2, HELZ, HEPH, HERC1, HEXA, HEXB, HGF, HGH1, HGS, HIPK1, HK1, HLA-A, HLA-B, HLA-C, HLA-DQB2, HLF, HM13, HMCN1, HMGA1, HMGA2, HMGB1, HMGB3, HMGN1, HMOX1, HMOX2, HNRNPD, HNRNPF, HNRNPK, HNRNPM, HNRNPR, HNRNPU, HOOK3, HPCA, HPF1, HPRT1, HSD17B10, HSDL2, HSFX4, HSPA8, HSPA9, HSPB1, HSPB6, HTRA1, HUWE1, HYOU1, ICA1L, ICAM1, ICAM5, ICOS, IDH3A, IFIT2, IFIT5, IGBP1, IGF1R, IGF2R, IGFBP5, IKBIP, IL1R1, ILF2, ILF3, ILK, INF2, INO80, INPPL1, IPMK, IPO5, IPO7, IPO9, IQCH, IRGQ, ISOC2, ITPA, ITPKC, IVD, JADE1, JADE2, JAG1, JAM3, JCAD, JMY, JTB, KANK2, KAT2A, KCMF1, KCTD9, KDM1A, KDM3A, KDM3B, KDM4A, KHSRP, KIF1C, KIF2A, KIF5B, KIFBP, KLC1, KLC2, KLC4, KLF16, KLRG2, KMT2A, KMT2B, KMT2D, KNOP1, KPNB1, KTN1, KYNU, LAIR1, LAMA4, LAMB1, LAMB2, LAMB3, LAMC1, LAMP1, LAMP2, LARP1, LASP1, LAYN, LDAF1, LDB1, LDHA, LDHAL6A, LDHB, LDLR, LEMD3, LETM1, LETM2, LIMA1, LIMD1, LIMS1, LIN7C, LMAN1, LMAN2, LMBR1, LMF2, LMNA, LMNB1, LMO7, LONP2, LOXL2, LPAR1, LPIN3, LPP, LRCH4, LRIG1, LRP1, LRP11, LRP5, LSAMP, LSM12, LTBP1, LTV1, LUC7L, LUZP1, LXN, LZTR1, MACF1, MAEA, MAK, MANF, MAP1A, MAP1B, MAP4, MAPK3, MAT2B, MATR3, MAVS, MBNL1, MBNL2, MBOAT7, MCAM, MCM2, MCM3, MCM3AP, MCM4, MCM5, MCM6, MCM7, MCMBP, MCRS1, MCTS1, MDFIC, MDN1, MEAK7, MED12, MED29, MEGF9, MESD, MESP1, MFAP1, MFGE8, MFN1, MFSD1, MGARP, MGLL, MIA2, MIB1, MICA, MIEN1, MIF, MIPEP, MKLN1, MLEC, MLLT1, MLST8, MMP1, MMP14, MMP2, MMRN1, MMS19, MON2, MORC3, MOXD1, MPHOSPH9, MPRIP, MPZL1, MRAP2, MRC2, MRE11, MRPL58, MSH2, MSL1, MT-CO2, MT-CYB, MT1A, MT1B, MT1E, MT1X, MTAP, MTCH1, MTCH2, MTCL1, MTDH, MTHFS, MTOR, MTPN, MTUS2, MTX1, MUC13, MUC16, MVP, MXRA5, MXRA7, MXRA8, MYADM, MYDGF, MYH10, MYH9, MYL3, MYL6, MYL9, MYLK, MYLK3, MYO16, MYO1B, MYO1C, MYO5A, MYO6, MYO9A, MYO9B, MYOF, MYT1L, MZT2B, N4BP2, NAA10, NAA15, NAA30, NAA50, NACA, NACA2, NAGK, NASP, NAV1, NBAS, NCAM2, NCDN, NCEH1, NCK1, NCLN, NCOR1, NDRG1, NDRG3, NEDD4, NEDD8, NEGR1, NEK7, NEK9, NELFE, NEO1, NEXN, NFKB2, NFKBIB, NFS1, NIT2, NLGN2, NLRP2, NMD3, NME2, NMI, NMT2, NMUR1, NNMT, NOM1, NOMO1, NOMO2, NOSIP, NOX1, NPC1, NPC2, NPHP4, NPLOC4, NPM1, NPR1, NPR2, NPR3, NPTN, NQO1, NR3C1, NRBF2, NRBP1, NRBP2, NRP1, NRP2, NSDHL, NSF, NSUN3, NTM, NTMT1, NUBP2, NUCB1, NUCB2, NUCKS1, NUDC, NUDT16L1, NUDT21, NUDT5, NUFIP2, NUMA1, NUMB, NUMBL, NUP50, NUP54, NUP88, NUP93, NUP98, NUTF2, NXN, NYAP2, OARD1, OAT, ODAD2, OGA, OGFR, OGT, OLA1, OPTN, OR2A4, ORC2, OS9, OSBP, OSBP2, OSMR, OSTC, OSTF1, OSTM1, OTOGL, OTUB1, OTUD4, OXA1L, OXR1, OXSR1, P3H1, P3H4, P4HA1, P4HA2, P4HB, PA2G4, PABPC1, PABPC4, PABPN1, PACS1, PAFAH1B1, PAK2, PALLD, PALM, PALM2AKAP2, PAMR1, PANK2, PANK4, PAOX, PARK7, PARP4, PARVA, PASK, PAWR, PBK, PBX3, PCBP1, PCBP2, PCDH7, PCDH9, PCLO, PCM1, PCNA, PCNP, PDCD5, PDCL3, PDE5A, PDE6A, PDIA3, PDIA4, PDIA5, PDIA6, PDK1, PDS5A, PDXK, PEA15, PEAR1, PEBP1, PELO, PENK, PEPD, PEX14, PEX19, PFDN1, PFDN6, PGAM1, PGK1, PGM1, PGM2, PGM3, PGP, PHB1, PHB2, PHF14, PHF23, PHGDH, PHIP, PHPT1, PIK3R2, PIR, PJA2, PKD2, PKN1, PLAUR, PLCB3, PLCG1, PLEC, PLET1, PLIN2, PLIN3, PLOD1, PLOD2, PLOD3, PLP2, PLPP3, PLPP5, PLRG1, PMF1, PML, PMM1, PMPCB, PNO1, PNPT1, PNRC2, POC1A, POLR1C, POLR1D, POLR1E, POLR2L, POLR3A, POMC, PPIA, PPIB, PPIC, PPIF, PPM1A, PPM1E, PPM1F, PPM1G, PPOX, PPP1CA, PPP1CB, PPP1R12A, PPP1R12B, PPP1R3A, PPP4C, PPP4R1, PPP4R2, PPP4R4, PPP5C, PPP6R1, PPP6R2, PPP6R3, PPT1, PPWD1, PRDM9, PRDX1, PRDX2, PRDX3, PRDX4, PRDX5, PRDX6, PREP, PRKDC, PRKN, PRMT1, PRPS1, PRRT3, PSIP1, PSMA8, PSMD1, PSMD2, PSMD3, PSMD4, PSMD7, PSMD9, PSME1, PSME2, PSME3, PSME3IP1, PSMG1, PSMG3, PTAR1, PTBP1, PTGES2, PTGR1, PTK7, PTMA, PTMS, PTPRC, PTPRD, PTPRF, PTPRG, PTPRK, PTPRM, PTPRS, PTTG1, PUF60, PUM1, PURA, PURB, PUS3, PVR, PXDN, PXK, PYGB, PYGL, PYGO2, PYM1, QDPR, QKI, RAB10, RAB12, RAB13, RAB14, RAB18, RAB1A, RAB1B, RAB21, RAB23, RAB2B, RAB32, RAB34, RAB35, RAB3B, RAB3D, RAB5A, RAB5B, RAB5C, RAB6A, RAB7A, RAB8A, RABL6, RAC1, RAC3, RACK1, RADX, RAI14, RALA, RALY, RAMAC, RAN, RAP1B, RAP1GDS1, RASA1, RASA2, RBM12, RBM17, RBM22, RBM26, RBM3, RBM42, RBMS2, RBP2, RBPMS, RBX1, RCE1, RCN1, RCN3, RDH11, RECK, REEP5, RELCH, REPS1, RER1, RESF1, REXO1, RFC1, RFC2, RFC3, RFTN1, RGMB, RGS10, RGS11, RHEB, RHOC, RHOG, RIMS2, RIN1, RING1, RIOX2, RLF, RND3, RNF14, RNF31, RNF5, RO60, ROBO1, ROBO2, ROCK1, ROCK2, ROGDI, ROR2, RPE, RPGR, RPL14, RPN1, RPN2, RPP38, RPRD2, RRAGC, RRAS2, RRBP1, RRM1, RSF1, RSU1, RTCA, RTCB, RTN3, RTN4, RTRAF, RUFY1, RUFY2, RUSC1, RWDD4, RYR1, S100A6, SAAL1, SACM1L, SAE1, SAFB, SAFB2, SAMD8, SAR1A, SARM1, SART3, SBDS, SBF1, SCARF2, SCFD1, SCLY, SCO2, SCP2, SCRIB, SCRN1, SCYL2, SDE2, SDHA, SDK1, SEC13, SEC62, SEC63, SELENOI, SELENON, SELENOS, SEPHS2, SERF2, SERPINE1, SESN2, SET, SETD3, SETD6, SF3A1, SF3A2, SF3A3, SF3B1, SF3B2, SF3B3, SF3B4, SFXN1, SFXN4, SGCB, SGCE, SGTA, SHC1, SHFL, SIK3, SIKE1, SIL1, SIPA1, SIRPA, SKP1, SLC10A1, SLC14A1, SLC17A1, SLC24A3, SLC30A1, SLC30A7, SLC44A2, SLC61A1, SLIT2, SLK, SLTM, SMAD1, SMAD6, SMC1A, SMG5, SMG7, SMG8, SMTN, SMU1, SMYD5, SND1, SNRPD2, SNTB1, SNX1, SNX12, SNX17, SNX18, SNX2, SNX3, SNX30, SNX4, SNX5, SOAT1, SOCS6, SORBS3, SP1, SP100, SPAG1, SPAG9, SPART, SPCS2, SPCS3, SPECC1, SPEG, SPEM2, SPIDR, SPNS1, SPRY4, SPTBN1, SPTLC2, SQOR, SRA1, SRP14, SRP19, SRP54, SRP68, SRP72, SRPRA, SRPRB, SRR, SRRT, SRSF1, SRSF2, SRSF3, SRSF5, SRSF6, SS18, SSBP1, SSH1, SSH3, SSRP1, SSU72, STAM, STAM2, STAT1, STAT3, STAU1, STIM1, STIP1, STK10, STK24, STK4, STMN1, STOM, STRAP, STRN3, STT3A, STT3B, STUB1, STX12, STX7, SUMF1, SUMO2, SUPT4H1, SUPT5H, SUPT6H, SURF4, SUSD5, SVIL, SYAP1, SYCE2, SYK, SYMPK, SYNC, SYNE1, SYPL1, TAB2, TACC1, TACC3, TACO1, TAF10, TAF15, TAF4, TAF8, TAPT1, TAS2R60, TASOR, TBCA, TBCB, TBCC, TBCE, TBL2, TCAF1, TCEA1, TDRD1, TEK, TEKT2, TEKT5, TELO2, TENM4, TES, TF, TFG, TFPI, TFPI2, TFRC, TGM2, THBS3, THOC3, THOC7, THOP1, THY1, TIA1, TIAL1, TIAM2, TIMM13, TIMM21, TIMM50, TIMM9, TIPRL, TJAP1, TJP2, TKFC, TKT, TLL2, TLN1, TLN2, TMBIM1, TMCO1, TMCO4, TMED2, TMED7, TMED9, TMEM259, TMF1, TMTC3, TMX1, TMX2, TMX3, TNPO1, TNS3, TNXB, TOMM20, TOMM22, TOMM34, TOP2A, TOR4A, TP53BP2, TPBG, TPD52L2, TPM1, TPM2, TPM3, TPM4, TPP1, TPP2, TPR, TPT1, TRA2A, TRA2B, TRAK1, TRAM1, TRAP1, TRHDE, TRIM2, TRIM28, TRIM5, TRIO, TRIOBP, TRIP12, TRIP6, TRIR, TRMT1, TRMT11, TRMT5, TRPA1, TRPC7, TRPM3, TRPM7, TRPM8, TRPV2, TRUB1, TSFM, TSHZ3, TSN, TSNAX, TSR1, TTBK1, TTC1, TTC28, TTK, TTYH3, TUFM, TWF1, TWSG1, TXLNA, TXNL1, TXNRD1, TXNRD2, TYRP1, U2AF2, UACA, UAP1, UBA1, UBA5, UBA6, UBA7, UBAC1, UBE2C, UBE2I, UBE2K, UBE2N, UBE2S, UBE3A, UBE4A, UBE4B, UBFD1, UBL3, UBR1, UBR2, UBR3, UBR4, UBR7, UBTF, UBXN1, UBXN4, UCHL1, UFL1, UFM1, UGDH, ULK1, ULK4, UNC5A, UNK, UPF1, UQCRC1, UQCRC2, USF3, USO1, USP9X, UVRAG, UVSSA, VAMP2, VAMP3, VAMP5, VAPA, VAPB, VASN, VASP, VAT1, VAT1L, VAV1, VBP1, VCAM1, VCL, VDAC1, VDAC2, VDAC3, VEPH1, VMP1, VPS18, VPS29, VPS35, VPS45, VPS4B, VPS51, VPS52, VPS53, VRK1, VSIR, VTA1, VTI1B, VWA3A, WAC, WASL, WDFY1, WDFY3, WDR1, WDR11, WDR26, WDR44, WDR82, WDR89, WDR90, WFS1, WIPI1, WNK1, WNK3, WNT5B, WTIP, XPC, XPO1, XPO7, XRCC5, XRCC6, XRN2, XYLB, YAF2, YAP1, YIF1A, YIPF3, YIPF5, YJU2, YKT6, ZAP70, ZAR1, ZBTB1, ZC3HC1, ZFHX2, ZMPSTE24, ZMYM4, ZNF3, ZNF85, ZUP1, ZXDA, ZYX, ZZEF1

Column: ACEL-23-e14297-s001.xlsx-C_vs_IR-GenSymbol
Genes (1671): AAK1, AAR2, AASS, ABCA1, ABCA4, ABCB6, ABCD2, ABCE1, ABCF1, ABCF2, ABCF3, ABHD5, ACAA1, ACACA, ACAT1, ACBD3, ACLY, ACOT8, ACOT9, ACOX1, ACSF2, ACSL3, ACSL4, ACSL6, ACTA1, ACTB, ACTG1, ACTN1, ACTN4, ACVR1, ACYP2, ADAD2, ADAM9, ADCY1, ADCY3, ADD1, ADH5, ADK, ADPGK, ADPRS, ADRM1, AFAP1, AGFG1, AGK, AGPS, AHCY, AHSA1, AHSG, AIFM1, AIFM3, AIMP1, AJAP1, AKAP8, AKAP9, AKT1, AKT2, ALCAM, ALDH18A1, ALDH2, ALDOA, ALDOC, ALG1, ALPK2, AMPD2, ANLN, ANO6, ANO8, ANXA1, ANXA11, ANXA2, ANXA4, ANXA5, ANXA6, ANXA7, AP1B1, AP1G1, AP1M1, AP2A1, AP2B1, AP2M1, APEH, APEX1, API5, APLP2, APMAP, APOB, APOC3, APOE, APOL2, AQP1, AQP9, ARCN1, ARF3, ARF4, ARF5, ARID2, ARL11, ARL6IP5, ARL8A, ARL8B, ARMC9, ARPC2, ARPC4, ARPC5, ASAH1, ASH2L, ASPG, ASPH, ASXL1, ATG13, ATG2A, ATG3, ATG7, ATG9A, ATL2, ATM, ATP5PD, ATP5PF, ATP5PO, ATP6V0A1, ATP6V0C, ATP9A, ATRN, ATXN10, ATXN2, AUP1, B3GALT4, B9D1, BAD, BAG2, BAG3, BAG6, BAK1, BASP1, BAX, BCAM, BCAP29, BCAP31, BCAT1, BCCIP, BCL10, BCL9L, BFAR, BICD2, BID, BLVRB, BOD1, BPNT1, BPNT2, BRAF, BRD4, BRD8, BRDT, BRPF1, BRWD1, BST1, BTAF1, BTF3, BUB3, BZW1, BZW2, C1QBP, C2CD3, C6orf58, CABP7, CADM1, CALB1, CALD1, CALM3, CALR, CALU, CAND1, CAP1, CAP2, CAPG, CAPZB, CARF, CARM1, CASC3, CASP3, CASP7, CAV1, CBLB, CBR1, CBX1, CBX3, CCAR1, CCAR2, CCDC6, CCDC7, CCDC9, CCL21, CCNI2, CCNL2, CCR9, CCT6A, CCZ1B, CD109, CD151, CD180, CD22, CD248, CD276, CD44, CD46, CD47, CD55, CD58, CD59, CD63, CD81, CD82, CD9, CD99, CDC20, CDC37, CDC42, CDC42BPA, CDC42BPB, CDC42BPG, CDC42EP1, CDC42EP4, CDCA7, CDCP1, CDH11, CDK2, CDKL3, CDS2, CDV3, CENPF, CEP41, CERS1, CERT1, CFDP1, CHD1, CHD4, CHD8, CHKB, CHMP5, CHPF2, CHRD, CIP2A, CIRBP, CIROP, CISD1, CKAP2, CKAP4, CKAP5, CLCC1, CLIC1, CLIC4, CLINT1, CLIP1, CLIP2, CLMP, CLPP, CLSTN2, CLU, CMBL, CMC1, CNBP, CNDP2, CNN1, CNN2, CNN3, CNNM1, CNOT1, CNPY2, COA3, COA7, COBL, COG1, COG4, COG8, COL4A5, COMT, COPA, COPB1, COPB2, COPG1, COPRS, COPS4, COPS5, COPS6, COPS7B, COTL1, COX19, COX20, COX5B, CPNE1, CPNE3, CPSF3, CPT1A, CPT1C, CPT2, CREG2, CRIM1, CRK, CRKL, CRTAP, CRTC2, CSDE1, CSE1L, CSN3, CSNK2B, CSPG4, CSPP1, CSRP1, CSRP2, CSTF2, CSTF3, CTBP2, CTDP1, CTIF, CTSA, CUL2, CUL3, CUL4A, CUL4B, CUL5, CUX2, CWC27, CXCL9, CYB5A, CYB5B, CYCS, CYGB, CYLD, CYREN, DAB2, DAD1, DAG1, DBNL, DBR1, DCAF5, DCAF6, DCAF8, DCD, DCK, DCP1B, DCPS, DCTN1, DCTN2, DCTN3, DCTN4, DCTN5, DDA1, DDAH2, DDB1, DDOST, DDR2, DDX1, DDX17, DDX18, DDX24, DDX3X, DDX5, DDX6, DECR1, DECR2, DEK, DENR, DERL2, DFFA, DGAT1, DGKG, DGKI, DHCR7, DHRS1, DHRS7, DHX16, DHX30, DHX32, DHX38, DHX57, DHX9, DIP2B, DLD, DLG2, DLL1, DMRT2, DMRT3, DMTF1, DNM1L, DNM2, DNMBP, DNPEP, DNPH1, DOCK2, DOCK7, DPM1, DPP3, DPP4, DPP6, DPP9, DQX1, DR1, DRC2, DSC2, DTD1, DTHD1, DUS3L, DUT, DXO, DYRK2, ECE1, ECH1, ECM1, ECM2, ECPAS, ECT2, EDC3, EDF1, EDIL3, EEA1, EEF1A1, EEF1B2, EEF1D, EEF1G, EEF2, EFHD2, EFL1, EFNB1, EGFR, EGR4, EHBP1, EHD1, EHD2, EHD4, EIF2A, EIF2D, EIF3A, EIF3B, EIF3D, EIF3E, EIF3F, EIF3G, EIF3H, EIF3I, EIF3J, EIF3K, EIF3L, EIF3M, ELAVL1, ELOC, ELP4, EMC1, EMC2, EMC4, EMD, ENAH, ENAM, ENPP1, EOGT, EP300, EP400, EPG5, EPHA2, EPHA4, EPHA7, EPHB1, EPHB2, EPHB3, EPHB4, EPN1, EPS15, ERAL1, ERBB2, ERBIN, EREG, ERO1A, ERP29, ERP44, ERVW-1, ESF1, ESS2, ETFA, ETFB, ETHE1, EVA1B, EVPL, EWSR1, EXD2, EXOC2, EXOC4, EXOC8, EXPH5, EYA3, EYA4, EYS, EZH2, FABP5, FADD, FADS1, FADS3, FAF2, FAM3C, FAS, FAT4, FBLN1, FBN1, FBN3, FBXO22, FBXW12, FCAMR, FCHO1, FDX1, FEN1, FGF13, FGF2, FGFR1, FGFR3, FHL1, FHL2, FHL3, FIS1, FKBP3, FKBP4, FKBP5, FKBP9, FLII, FLNA, FLNB, FLNC, FLOT1, FLOT2, FLRT3, FMO2, FN1, FNDC4, FOSL1, FOXK1, FREM2, FRMD8, FRYL, FSCN1, FST, FSTL1, FUBP1, FUBP3, FUT6, FXR1, FYCO1, FZD1, FZD2, FZD5, FZD7, FZD8, G3BP1, G6PD, GAK, GANAB, GAS6, GATA5, GBF1, GBP1, GCC2, GCN1, GET3, GET4, GFM1, GFPT1, GGA1, GGACT, GGT7, GKAP1, GLCE, GLP1R, GLRX3, GMFG, GMPPA, GMPR2, GNA13, GNAI2, GNAS, GNB1L, GNS, GOLM2, GON7, GOPC, GPC1, GPD2, GPER1, GPN1, GPN2, GPRC5A, GPSM1, GPX1, GPX8, GRB2, GRHPR, GRIK2, GRIN1, GRN, GRSF1, GSDME, GSK3A, GSK3B, GSPT2, GSTK1, GSTO1, GSTP1, GSX1, GTF2I, HABP4, HACD2, HACD3, HADHA, HADHB, HARS1, HAT1, HAUS4, HAUS5, HAUS6, HCCS, HDDC2, HDGF, HEBP1, HEBP2, HELZ, HERC1, HEXA, HEXB, HGH1, HGS, HIP1R, HK1, HLA-A, HLA-B, HLA-C, HLA-DQB2, HLF, HM13, HMCN1, HMGA1, HMGA2, HMGB1, HMGB3, HMGN1, HMOX1, HMOX2, HNRNPD, HNRNPF, HNRNPK, HNRNPM, HNRNPR, HNRNPU, HOGA1, HOOK3, HPCA, HPF1, HPRT1, HPS1, HSD17B10, HSDL2, HSFX4, HSPA8, HSPA9, HSPB1, HSPB6, HUWE1, HYOU1, ICAM1, ICAM5, ICOS, IDH3A, IFIT2, IFIT5, IGBP1, IGF1R, IGF2R, IGFBP5, IKBIP, ILF2, ILF3, ILK, INF2, INPPL1, IPMK, IPO5, IPO7, IPO9, IQCH, IRGQ, ISOC2, ITIH5, ITPA, ITPKC, ITPR2, IVD, JADE1, JADE2, JAG1, JAM3, JCAD, JMY, JTB, KALRN, KANK2, KCMF1, KCTD9, KDM1A, KDM3A, KDM3B, KDM4A, KDM4D, KHSRP, KIF1C, KIF2A, KIF5B, KIFBP, KLC1, KLC2, KLC4, KLF16, KLRG2, KMT2A, KMT2B, KMT2D, KNL1, KNOP1, KPNB1, KTN1, KYNU, LAIR1, LAMB1, LAMB2, LAMB3, LAMC1, LAMP1, LAMP2, LARP1, LASP1, LDHA, LDHAL6A, LDHB, LDLR, LEMD3, LETM1, LETM2, LIMA1, LIMD1, LIMS1, LIN7C, LMAN1, LMAN2, LMBR1, LMF2, LMNA, LMNB1, LMO7, LOC102724197, LONP2, LOXL2, LPAR1, LPIN3, LPP, LRCH4, LRP1, LRP11, LRP2, LRP5, LSAMP, LSM12, LTBP1, LTBP2, LTV1, LUC7L, LUZP1, LXN, LYPD1, LZTR1, MACF1, MAEA, MAGI1, MAK, MANF, MAP1A, MAP1B, MAP4, MAPK3, MAT2B, MATR3, MAVS, MBNL1, MBNL2, MBOAT7, MCAM, MCCC1, MCM2, MCM3, MCM3AP, MCM4, MCM5, MCM6, MCM7, MCMBP, MCRS1, MCTS1, MCUR1, MDFIC, MDN1, MEAK7, MECP2, MED12, MED29, MEGF9, MESD, MFAP1, MFGE8, MFN1, MFSD1, MGARP, MGLL, MIA2, MICA, MICB, MIEN1, MIF, MIPEP, MKLN1, MLEC, MLLT1, MLST8, MMP1, MMP14, MMP2, MMRN1, MMS19, MON2, MORC3, MOXD1, MPHOSPH9, MPRIP, MPZL1, MRAP2, MRC2, MRE11, MRPL58, MSH2, MSL1, MT-CO2, MT-CYB, MT1A, MT1B, MT1E, MT1X, MTAP, MTCH1, MTCH2, MTCL1, MTDH, MTHFS, MTPN, MTUS2, MTX1, MUC13, MVP, MXRA5, MXRA7, MXRA8, MYADM, MYDGF, MYH10, MYH14, MYH9, MYL3, MYL6, MYL9, MYLK, MYO16, MYO1B, MYO1C, MYO5A, MYO6, MYO9A, MYO9B, MYOF, MYT1L, MZT2B, N4BP2, NAA10, NAA15, NAA30, NAA50, NACA, NACA2, NAGK, NASP, NAV1, NBAS, NCAM2, NCDN, NCEH1, NCK1, NCLN, NCOR1, NDRG1, NDRG3, NEDD4, NEDD8, NEGR1, NEK7, NEK9, NELFE, NENF, NEO1, NEXN, NFKB2, NFKBIB, NFS1, NFXL1, NIT2, NLRP2, NMD3, NME1, NME2, NMI, NMT2, NNMT, NOM1, NOMO1, NOMO2, NOSIP, NOX1, NPC1, NPC2, NPHP4, NPLOC4, NPM1, NPR1, NPTN, NQO1, NR3C1, NRBF2, NRBP1, NRBP2, NRP1, NRP2, NSDHL, NSF, NSUN3, NTM, NTMT1, NUBP2, NUCB1, NUCB2, NUCKS1, NUDC, NUDT16L1, NUDT21, NUDT5, NUFIP2, NUMA1, NUMB, NUMBL, NUP50, NUP54, NUP88, NUP93, NUP98, NXN, NYAP2, OARD1, OAT, ODAD2, OGA, OGFR, OGT, OLA1, OPTN, OR2A4, ORC2, OS9, OSBP, OSMR, OSTC, OSTF1, OSTM1, OTOGL, OTUB1, OTUD4, OXA1L, OXR1, OXSR1, P3H1, P3H4, P4HA1, P4HA2, P4HB, P4HTM, PA2G4, PABPC1, PABPC4, PABPN1, PACS1, PAFAH1B1, PAK2, PALLD, PALM, PALM2AKAP2, PANK4, PAOX, PARK7, PARP4, PARVA, PASK, PAWR, PBK, PBX3, PCBP1, PCBP2, PCBP3, PCDH7, PCM1, PCNA, PCNP, PDCD5, PDCL3, PDE5A, PDE6A, PDGFD, PDIA3, PDIA4, PDIA5, PDIA6, PDS5A, PDXK, PEA15, PEAR1, PEBP1, PELO, PENK, PEPD, PEX14, PEX19, PFDN1, PFDN6, PGAM1, PGBD3, PGK1, PGM1, PGM2, PGM3, PGP, PHB1, PHB2, PHF23, PHGDH, PHIP, PHPT1, PIK3R2, PINX1, PJA2, PKD2, PKN1, PLAUR, PLCB3, PLCG1, PLEC, PLET1, PLIN2, PLIN3, PLOD1, PLOD2, PLOD3, PLP2, PLPP3, PLRG1, PMF1, PML, PMM1, PMPCB, PNO1, PNPT1, PNRC2, POC1A, PODXL, POLR1C, POLR1D, POLR1E, POLR2L, POLR3A, POMC, PPIA, PPIB, PPIC, PPIF, PPM1A, PPM1E, PPM1F, PPM1G, PPOX, PPP1CA, PPP1CB, PPP1R12A, PPP1R12B, PPP1R3A, PPP4C, PPP4R1, PPP4R2, PPP4R4, PPP5C, PPP6R1, PPP6R2, PPP6R3, PPT1, PPWD1, PRDX1, PRDX2, PRDX3, PRDX4, PRDX5, PRDX6, PREP, PRKDC, PRKN, PRMT1, PRPS1, PRRT3, PSIP1, PSMA8, PSMD1, PSMD2, PSMD3, PSMD4, PSMD7, PSMD9, PSME1, PSME2, PSME3, PSME3IP1, PSMG1, PSMG3, PTAR1, PTBP1, PTGES2, PTGR1, PTK7, PTMA, PTMS, PTPRC, PTPRD, PTPRF, PTPRG, PTPRJ, PTPRK, PTPRM, PUF60, PUM1, PURA, PURB, PVR, PXDN, PXK, PYGB, PYGL, PYGO2, PYM1, QDPR, QKI, RAB10, RAB12, RAB13, RAB14, RAB18, RAB1A, RAB1B, RAB21, RAB23, RAB2A, RAB2B, RAB32, RAB34, RAB35, RAB3B, RAB3D, RAB5A, RAB5B, RAB5C, RAB6A, RAB7A, RAB8A, RABL6, RAC1, RAC3, RACK1, RADX, RAI14, RALA, RALY, RAMAC, RAN, RAP1B, RAP1GDS1, RASA1, RASA2, RBM12, RBM17, RBM22, RBM26, RBM3, RBM42, RBMS2, RBP2, RBPMS, RBX1, RCE1, RCN1, RCN3, RDH11, RECK, REEP5, RELCH, REPS1, RER1, RESF1, RFC1, RFC2, RFC3, RFTN1, RGMB, RGS10, RGS11, RHEB, RHOC, RHOG, RIMS2, RIN1, RING1, RIOX2, RND3, RNF14, RNF31, RNF5, RO60, ROBO1, ROCK1, ROCK2, ROGDI, ROR2, RPE, RPGR, RPL14, RPN1, RPN2, RPP38, RPRD2, RRAGC, RRAS2, RRBP1, RRM1, RSF1, RSU1, RTCB, RTN3, RTN4, RTRAF, RUFY1, RUFY2, RWDD4, S100A6, SAAL1, SACM1L, SAE1, SAFB, SAFB2, SAMD8, SAR1A, SARM1, SART3, SBDS, SBF1, SCARF2, SCFD1, SCLY, SCN2A, SCN4B, SCO2, SCP2, SCRIB, SCRN1, SCYL2, SDE2, SDHA, SEC13, SEC62, SEC63, SELENOI, SELENON, SELENOS, SEPHS2, SERF2, SERPINE1, SESN2, SET, SETD3, SETD6, SF3A1, SF3A2, SF3A3, SF3B1, SF3B2, SF3B3, SF3B4, SFXN1, SFXN3, SFXN4, SGCB, SGCE, SGTA, SHC1, SHFL, SIK3, SIKE1, SIL1, SIPA1, SIRPA, SKP1, SLC10A1, SLC14A1, SLC17A1, SLC24A3, SLC30A1, SLC30A7, SLC44A2, SLC61A1, SLIRP, SLK, SLTM, SMAD1, SMAD6, SMC1A, SMG5, SMG7, SMG8, SMTN, SMU1, SND1, SNRPD2, SNTB1, SNX1, SNX12, SNX17, SNX18, SNX2, SNX3, SNX30, SNX4, SNX5, SOAT1, SOCS6, SORBS3, SP1, SP100, SPAG1, SPAG9, SPART, SPCS2, SPCS3, SPECC1, SPEG, SPIDR, SPNS1, SPRY4, SPTBN1, SPTLC2, SQOR, SRA1, SRP14, SRP19, SRP54, SRP68, SRP72, SRPRA, SRPRB, SRR, SRRT, SRSF1, SRSF2, SRSF3, SRSF5, SRSF6, SS18, SSBP1, SSH1, SSH3, SSRP1, SSU72, ST8SIA6, STAM, STAM2, STAT1, STAT3, STAU1, STIM1, STIP1, STK10, STK24, STK4, STMN1, STOM, STON2, STRAP, STRN3, STT3A, STT3B, STUB1, STX12, STX7, SUMF1, SUMO2, SUPT4H1, SUPT5H, SUPT6H, SURF4, SUSD5, SV2A, SVIL, SYAP1, SYCE2, SYK, SYMPK, SYNC, SYNE1, SYNE2, SYPL1, TAB2, TACC1, TACC3, TACO1, TAF10, TAF15, TAF4, TAF8, TAPT1, TASOR, TBCA, TBCB, TBCC, TBCE, TBL2, TCAF1, TCEA1, TDRD1, TEK, TEKT2, TELO2, TENM3, TES, TF, TFG, TFPI2, TFRC, TGM2, THBS3, THOC3, THOC7, THOP1, THY1, TIA1, TIAL1, TIAM2, TIGAR, TIMM13, TIMM21, TIMM50, TIMM9, TIPRL, TJAP1, TJP2, TJP3, TKFC, TKT, TLL2, TLN1, TLN2, TMBIM1, TMCO1, TMCO4, TMED2, TMED7, TMED9, TMEM259, TMF1, TMTC3, TMX1, TMX2, TMX3, TNIK, TNPO1, TNS3, TNXB, TOMM20, TOMM22, TOMM34, TONSL, TOP2A, TOR4A, TP53BP2, TPBG, TPD52L2, TPM1, TPM2, TPM3, TPM4, TPP1, TPP2, TPR, TPRN, TPT1, TRA2A, TRA2B, TRAM1, TRAP1, TRHDE, TRIM2, TRIM28, TRIM5, TRIO, TRIOBP, TRIP12, TRIP6, TRIR, TRMT1, TRMT11, TRMT5, TRPC7, TRPM3, TRPM7, TRPV2, TRUB1, TSFM, TSHZ3, TSN, TSNAX, TSPO2, TSR1, TTBK1, TTC1, TTC28, TTF1, TTK, TTYH3, TUFM, TUT4, TWF1, TWSG1, TXLNA, TXNL1, TXNRD1, TXNRD2, TYRP1, U2AF2, UACA, UAP1, UBA1, UBA5, UBA6, UBA7, UBAC1, UBE2C, UBE2I, UBE2K, UBE2N, UBE2S, UBE3A, UBE4A, UBE4B, UBFD1, UBL3, UBR1, UBR2, UBR3, UBR4, UBR7, UBTF, UBXN1, UBXN4, UCHL1, UFL1, UFM1, UGDH, ULBP2, ULBP3, ULK1, UNC80, UNK, UPF1, UQCRC1, UQCRC2, USF3, USO1, USP9X, UVRAG, UVSSA, VAMP2, VAMP3, VAMP5, VAPA, VAPB, VASN, VASP, VAT1, VAT1L, VAV1, VBP1, VCAM1, VCL, VDAC1, VDAC2, VDAC3, VEPH1, VPS18, VPS29, VPS35, VPS45, VPS4B, VPS51, VPS52, VPS53, VRK1, VSIR, VTA1, VTI1B, WAC, WASL, WDFY1, WDR1, WDR11, WDR13, WDR26, WDR37, WDR44, WDR82, WDR90, WFS1, WIPI1, WLS, WNK1, WNK3, WNT5B, WRN, WTIP, XPC, XPO1, XPO7, XRCC5, XRCC6, XRN2, YAF2, YAP1, YIF1A, YIPF3, YIPF5, YJU2, YKT6, ZAP70, ZBED4, ZBTB1, ZC3HC1, ZFHX3, ZMPSTE24, ZMYM4, ZNF3, ZNF57, ZNF85, ZUP1, ZXDA, ZYX, ZZEF1
